Paper: PMC11416789
Source: Rummagene, which extracts columns of genes from supplementary tables. Genes are given as human symbols even where the study used another organism, and not in the table's order.

Column: bctt-16-631.nxml-Table_2-Gene
Genes (24): ADD1, ARPP19, CCDC170, COL8A2, CPEB4, DCLK1, DENND1B, FUT8, HIPK1, HNRNPH2, IL6ST, ITM2B, KLHL5, LUM, MAP1B, MAPT, MORF4L2, NEK9, PGPEP1, RAB30, SLC4A8, STK39, TMEM119, TMEM59

Column: bctt-16-631.nxml-Table_2-Kaplan-Meier_1
Genes (24): ASTN2, ATP2B1, CDC27, CSRNP2, FAM13B, FYCO1, HECTD2, HSD17B11, ITIH5, NUAK1, PHC3, PREX2, PRICKLE2, PTPRE, RSBN1, SPATA6, SPOP, SYNE3, TNKS2, UBR1, UBXN10, UEVLD, VSTM4, ZNF106
